Source: Rummagene, which extracts columns of genes from supplementary tables. Genes are given as human symbols even where the study used another organism, and not in the table's order.

Genes (14): ATP5MF, ATP5F1B, ATP5F1D, ATP5F1C, ATP5IF1, ATP5F1A, ATP5ME, ATP5PB, ATP5PO, ATP5PD, MT-ATP6, ATP5F1E, ATP5PF, MT-ATP8
Column: mic-02-105.nxml--Human_Gene
Caption: f: N-formyl Met, ac: putative acylation, m: mature; +The N-terminus of the mature subunit was derived by many investigators, but a more comprehensive list by Arnold et al., 71ATP5A1ATP5BATP5C1ATP5DATP5EATP5OATP6ATP5F1ATP5G1, ATP5G2, ATP5G3ATP8ATP5HATP5IATP5J2ATP5L, ATP5L2?ATP5JATPIF1

Paper: PMC4415626
